Paper: PMC9245079
Gene lists read by software from the paper's tables and supplementary files (Rummagene). Names were converted to human gene symbols, whatever the organism studied; row order is not kept.

Column: bsr-42-bsr20220674.nxml--Gene_symbol
Caption: cells were positively correlated with G6PD expression in HCC tumours (P<0.05, cor > 0.1; **Table 3**)  Correlation analysis between G6PD and markers of immune cellsCD19CD79ACD8ACD8BCD4NOS2IRF5PTGS2CD163VSIG4MS4A4ACEACAM8ITGAMCCR7HLA-DPB1HLA-DQB1HLA-DRAHLA-DPA1CD1CNRP1ITGAXKIR2DL1KIR2DL3KIR2DL4KIR3DL1KIR3DL2KIR3DL3KIR2DS4
Genes (10): ALDOA CANX CCNG1 CLIC1 G6PD HNRNPU LRP10 NONO PKM TUBA1C

Column: bsr-42-bsr20220674.nxml--Gene
Genes (28): CCR7 CD163 CD19 CD1C CD4 CD79A CD8A CD8B CEACAM8 HLA-DPA1 HLA-DPB1 HLA-DQB1 HLA-DRA IRF5 ITGAM ITGAX KIR2DL1 KIR2DL3 KIR2DL4 KIR2DS4 KIR3DL1 KIR3DL2 KIR3DL3 MS4A4A NOS2 NRP1 PTGS2 VSIG4
